Gene lists read by software from the paper's tables and supplementary files (Rummagene). Names were converted to human gene symbols, whatever the organism studied; row order is not kept.

Genes (263): CSNK2A1, HDAC7, NOS3, RINT1, FES, TFAP2B, H4C4, MLH1, TEP1, H2AC1, MAD1L1, HRG, ORC2, MZF1, NFATC2, H4C15, RAD51, NHP2, NFX1, ATR, THOC2, NEK7, HSP90AA1, KMT5C, MCM7, THOC1, MVK, ESR1, SMC3, SP3, ATRX, CTCF, FANCL, RAD17, H3C7, YWHAQ, H4C2, STING1, H3C3, HDAC2, MRE11, UPF1, DNMT1, MYC, HNRNPK, ETS2, PINX1, ASF1B, H4C5, MXD1, SUMO2, BAZ2A, H4C14, STAG2, POLE2, MEN1, TERF1, PPP1CC, PNKP, DAXX, DOT1L, ZNF827, SIRT6, KLF2, RUVBL2, H4C11, TCEAL7, IDH1, SP1, UBE2D3, H4C9, HUS1, ERCC4, H2BC3, ERCC5, MUS81, ORC3, DHX36, SNAI1, RFC2, FEN1, HMBOX1, HNRNPU, STN1, RUVBL1, PAX8, SMC5, E2F1, DCLRE1C, EID3, EGR1, H3C8, NR2C2, HNRNPA2B1, SMCHD1, SUMO3, PA2G4, TP73, DCLRE1B, UBE2I, POLD3, EXO1, CPSF4, HIF1A, ETS1, WRNIP1, NR2C1, TINF2, RAD9A, RUNX2, H3C6, WRAP53, THOC5, AURKB, RTEL1, PIF1, CBX3, FANCD2, SUMO1, H3C4, ORC1, STAT5A, RFPL3, H4C6, GAR1, PITX1, SP100, HOXA7, NVL, RIF1, ARID1A, BMP2K, SENP6, POLD1, NABP2, KLF4, BMP7, MCPH1, TERF2IP, RPA1, KDM1A, TOP3A, ZSCAN4, TERF2, CERS1, PARP1, ZBTB48, H4C3, H3C2, H4C8, TP53BP1, NSMCE3, TNKS2, H4C12, EWSR1, NR2F1, KDM4C, H3C10, POLH, CEBPA, H4C16, HNRNPC, WT1, SMC6, LRIF1, TAL1, NBN, CLK3, ZEB2, SUPT5H, H4C1, XRCC5, ZNF148, PAX5, THOC3, ACD, DEK, CCT7, HMGB1, JUN, GNL3, ETV1, MSH2, NR2F2, NAT10, RFC1, CHEK1, NAF1, TERB2, PDGFRA, ATM, NSMCE2, EPAS1, ASF1A, GLI1, DKC1, TNKS, VDR, CTC1, ISG15, GRHL2, RPA2, DNA2, APEX1, H3C1, MYCN, FOS, TEN1, DDB1, RAD50, ERCC1, GLI2, PARP2, BHLHE40, H2BC1, HNRNPD, SCYL1, MORC3, CHEK2, AURKA, SIRT1, PIN1, ORC5, NOP10, H3-3A, HDAC8, FANCA, AR, THOC6, WRN, SMARCAL1, CBX1, PAICS, RFC5, RELA, RFC4, H4C13, PML, XRCC6, HAT1, TP53, ORC4, STAT3, TERT, CCT4, GNL3L, CEBPB, PCNA, RECQL4, DNAJB1, RB1, XRCC3, MCM2, BLM, MAZ, NFKB1, TERB1, ESR2, USF1, PPP1R10, XRCC1, CTNNB1, H3C11
Column: 12672_2025_2977_MOESM2_ESM.xlsx-S1-POT1

Genes (639): FSCN1, ZMYND10, H1-5, NEIL3, SERPINB7, DKK1, SCN3A, STEAP1B, PPP2R2C, SHCBP1, MCM10, COL7A1, CENPA, ITGA5, WIF1, ALX1, PCSK2, DEPDC1B, MCM2, SGO1, PCDHGB1, TIMP4, MSLN, COL10A1, DLEC1, SHOX2, PTHLH, KLK6, UBE2C, IL36RN, CDK1, FBN1, SLC15A1, POLQ, SFTPC, C1QL1, SNAI2, CFAP141, AKAP12, COL1A2, TUBB4A, SYT1, TNFAIP6, CDH2, KCNF1, CKAP2L, GLB1L3, NPTX2, SPC24, BRIP1, PRRX1, GFPT2, VEGFC, DEPDC1, PLK4, UNC13A, RIPPLY3, TMEM59L, ALDOB, MMP10, TUBB6, RSPO3, GINS1, RAB3B, TOGARAM2, PACSIN1, ANXA8L1, HOXD10, ELOVL2, CENPI, AUNIP, ABCC2, SLC2A1, SCGB3A2, CHEK1, IGFL2, APOBEC3B, COL1A1, SYT13, GGT6, MAD2L1, DLL3, S100A9, ATOH8, KIF2C, COL12A1, C11orf97, ADM, NTSR1, TNS4, KLK1, VWA3A, PLA2G1B, TMSB15A, KIF14, ESCO2, GNG4, EPGN, VAT1L, TMEM45A, EREG, WDR62, CDKN3, ATP8A2, NEK2, COL5A3, PEBP4, COL22A1, KCND2, CFAP276, SP8, MAGEC1, AKR1B15, BIRC5, PRSS3, KLK5, PLA2G12B, SMC1B, CCNB2, PLAU, HJURP, CYP4F3, NLGN4X, MYO3B, CD109, FANCB, KLK8, C6, LIPG, ZNF257, SV2A, GLDC, FNDC1, ADAM12, VWDE, NKAIN1, TENM3, CCL11, CFAP52, H2BC13, ACTA1, SOX11, LRRC38, KIF1A, CD70, B4GALNT1, TMEM158, PNCK, BPIFA2, PADI1, SYCP2, STC2, H2BC17, H3C11, CNGA4, ELOVL3, NKX2-3, RERGL, ADAMTSL1, CXCL11, CENPE, ATP8B3, HMGCS2, IRX1, GGTLC1, CDT1, SYNDIG1, DUSP9, MEDAG, TCHH, SEMA3A, SCG3, CALB2, TICRR, HOXA10, SYNGR4, TNNT1, CCBE1, BICC1, C18orf54, RUMY2, FAM171A2, H4C4, CRABP1, FLNC, CCL26, NDC80, MT1A, STIL, LAMC2, SACK1D, TMPRSS11E, PI3, NOS2, S100A8, PGC, HPGD, CCNA2, CYP4B1, MMP14, EXO1, CENPU, BUB1, CDC25C, ACE2, GABRA3, HOPX, TUBB2B, SPOCD1, MAGEC2, HES2, WNT7A, ADGRG3, CPXM1, SACK1B, COL6A3, ERCC6L, GKN2, FN1, APCDD1L, E2F7, SPRED3, GPC2, FOLR1, GTSF1, H3C3, CORIN, NRCAM, BCL2L10, HASPIN, FOXM1, SKA1, HTR1D, DMBX1, TRIL, ERVMER34-1, MMP11, KRT81, COMP, CLDN2, NEFH, CCNE1, ORM1, OCA2, GLI2, HOXB8, MAEL, SFRP1, KIF20A, PCSK1, DLX6, KIF4A, PHLDB2, CDHR3, ZWINT, RAD54L, LRRC15, SERPINF2, CCN4, DTL, MGAT5B, CDA, E2F2, IBSP, IL11, SCGB3A1, PRSS1, SERPINB4, DNMT3B, MELK, STC1, CD300E, ASPM, UBE2QL1, CHIA, MTFR2, RGS20, FOXB1, HOXA2, MAGEA6, HAS1, SBK3, GRAMD1B, GLI3, SLC25A21, GRIN2D, COL6A2, BUB1B, EPHB2, SPC25, LOXL2, LYPD5, SKA3, DLGAP5, NR0B1, ITGA11, TMED6, CRYBG2, ZNF365, VGLL3, GGH, PLK1, SPX, ZNF114, SULF1, LGI3, RASGRF1, KCNK2, PTGIS, C11orf16, ADAMTS5, TBX18, CDH3, TAGLN3, LAMA1, NUF2, SP6, CMKLR2, TAF7L, IL1A, FAM111B, CRLF1, GREM1, H3C2, DSCC1, GAL, H2AC4, MAGEA10, SRPX, CLDN11, MUCL3, CCNB1, H3C7, GCLC, LRRC36, KIF11, SAXO2, KIF18B, SEC14L6, L1CAM, CDK5R1, MYBL2, SPRR2A, NKX1-2, APOM, ASPG, GAS2L2, RGS4, NECAB2, RHCG, MELTF, IQGAP3, ADAMTS4, IGF2BP3, SPHK1, ESPL1, ISL1, CFTR, RARRES1, FIBCD1, ADAMTS12, MKI67, CDCA5, HOXA1, TTLL10, SBSN, EPYC, PRR11, TMEM132D, PLA2G4F, UGT1A6, ADD2, MCHR1, PTPRN, PCDHB6, ZFP57, MMP2, RDM1, MME, NCAPG, TXNRD1, KRT17, SPAG5, NID2, CTHRC1, ACTL8, SFTA2, SPP1, SEMA3D, SERPINE1, WDHD1, CSAG1, CAPN9, CA4, RRM2, ADGRF4, TPX2, TNFRSF8, IGF2BP1, DSG3, PRR20G, INA, PIMREG, SLC2A5, AGT, COL5A1, MAGEA12, COL9A3, IGF2, TRIP13, G0S2, GAL3ST2, KIF23, SEPTIN3, H2AC16, SUN3, GLTPD2, TWIST1, S100A7, HAPLN1, RAD51AP1, DIO2, ANKRD1, PLPP4, FAM133A, ADAMTS2, DPYSL4, CDC6, DDIAS, DYNLRB2, FBN2, GREB1L, APOA1, SPATA18, KNL1, HLA-DQB2, NIPAL4, KRT83, CCDC78, HMGA2, ORC1, CRTAC1, SERPINB3, MXRA5, TROAP, VCAN, NCAPH, DNM1, HMGA1, CACNG4, SPINK14, DNER, CNTNAP2, ELOVL4, C16orf89, MLLT11, GPC6, TTK, ARSI, F2RL2, SELENBP1, ORM2, CCL7, ARHGEF4, CDCA8, CDC45, SERPINA5, MAGEA3, CACNA2D2, GTSE1, PCDH7, FRMD6, PLOD2, DACT1, SPOCK1, BEND6, COL5A2, DLGAP3, MMP13, TGFBI, AQP5, COL3A1, FAP, CLMP, DCBLD2, SUSD2, LY6G6C, CEP55, SCML2, MACROD2, SFTPB, LOX, SERPIND1, KRT75, CIMIP2B, AGR3, CDK5R2, BTNL9, THBS2, SNTN, CLSPN, BNC1, SCTR, PKMYT1, H2AC13, PLA2G10, FSD1, CCDC80, ANXA13, HOXA3, SERPINE2, CENPW, SNAI1, FAM216B, ARHGAP11A, KIFC1, CSAG3, NR0B2, NDRG4, SNAP25, CENPF, HHATL, HPDL, ZNF560, CILP2, CST6, PADI3, GPRIN1, DIAPH3, COL6A1, GPR158, COL15A1, NSG2, KRT6B, CDK6, ZNF229, APOBEC4, SPINK4, HMMR, SLC16A11, RASD2, CLGN, MFAP5, SLPI, CALML5, RPL39L, H2AC12, PMAIP1, PBK, PDPN, DNAI2, H2AC14, CDC25A, ANXA8, KRTAP3-1, PTCHD4, ROR2, FOSL1, FGF12, C6orf118, AIM2, SERPINB5, NKAIN4, GPR176, SPMIP6, CTSV, GAS1, IL20RB, OLFML2B, NXPH4, POPDC3, CFAP65, SPINK1, RAB39A, MMP3, KRT6A, SPOCK3, CDC20, TOP2A, CIMIP1, KIF15, ANLN, NRIP3, GINS2, SCG2, GJB3, SPINK13, INHBA, SGO2, GAP43, NCCRP1, C8orf88, ZMAT4, SYBU, LYPD3, VSIG2, CIP2A, FHOD3, HLA-G, CILP, CD207, MPP2, C6orf15, FBXO32, SMO, PCDHB8, SLC16A1, AURKB, UPK2, FBLN2, PLXNA4, CFAP73, POSTN, CRYM, NAV3, GINS4, SLC46A2, MFAP2, SFTPD, S100A12, GNRH2, UHRF1, DLX5, KRT14, PEG10, ACAN, ANGPTL2, MAP1B, VSNL1, CDCA2, COL11A1, PCDHGA4, CTSH, SFRP2, KIAA0319, FLRT2, NAPSA, CPB2, BMAL2
Column: 12672_2025_2977_MOESM2_ESM.xlsx-S2-gene

Paper: PMC12167188
